Source: Rummagene, which extracts columns of genes from supplementary tables. Genes are given as human symbols even where the study used another organism, and not in the table's order.

Genes (12): ABCA4, AR, DCXR, EYS, PDE6A, PDE6B, PROM1, RHO, RPGR, SNRNP200, TOPORS, USH2A
Column: mmc1.pdf-0-Unnamed_0

Paper: PMC12553051
